Paper: PMC10585346
Gene lists read by software from the paper's tables and supplementary files (Rummagene). Names were converted to human gene symbols, whatever the organism studied; row order is not kept.

Column: main.nxml--Gene_name
Caption: quantifications of marker genes were analyzed by the 2−ΔΔCt. And primers were listed in **Table 1**  Primers for qRT-PCR of MyHC-related genes and collagen-related genesCOL1A1COL2A1COL3A1MYH7BMYH1AMYH1BGAPDH
Genes (5): COL1A1 COL2A1 COL3A1 GAPDH MYH7B
